Paper: PMC4242795
Source: Rummagene, which extracts columns of genes from supplementary tables. Genes are given as human symbols even where the study used another organism, and not in the table's order.

Column: v1.xml-Table_4-Abbreviation
Genes (17): ST8SIA2, RIOK2, PRDM9, RBM8A, CHDH, LNPEP, MTX1, TXNIP, LIX1, NR2F2, FCGR1A, ANKRD34A, THBS3, PEX11B, SLCO3A1, RGMA, POLR3GL
